Paper: PMC7305081 (part 1 of 2)
Source: Rummagene, which extracts columns of genes from supplementary tables. Genes are given as human symbols even where the study used another organism, and not in the table's order.

Column: 10120_2020_1045_MOESM1_ESM.xlsx-Tab2-Mutation-MAF
Caption: Supplementary material 1 (XLSX 9142 kb)
Genes (1876): KCNT1, P2RY13, PIK3C3, YES1, MAPK7, CD44, KDR, TGM2, MARK3, CXCL2, INPP4B, PLK3, F10, CD3E, FCER2, COL1A2, DDC, NOS1, CA6, SLC1A7, SERPINA6, ATR, IL2RG, DPP7, CBR1, HTR1D, SRD5A1, ADH6, KDM2A, FOXP1, ACRV1, NEK8, GPR32, NAAA, MS4A1, DLX4, BACH1, LYN, OXTR, MTNR1A, MCHR1, AKR1B1, FDFT1, LRP1B, IFNAR1, DNMT3A, CYP7A1, C1QA, OPRM1, HNF1A, GATA6, GPR119, TBXAS1, NOTCH1, SETD2, SLC2A2, CSF3, NOS2, EGFL7, SCNN1G, TAP2, PSMA2, POLA1, PPP3CB, AQP3, PPP3CC, CSNK1A1, ALAD, PSMA1, CNTFR, RIPK2, CLCA1, TLE3, GJB1, ANXA5, AVPR2, CARS1, KCNK2, FLT3, GDF2, ADRA2A, SLC10A2, PKN2, BLM, PRKD2, PDE9A, VAMP1, SSTR5, PKN1, IDH2, PLAT, CD55, HCRTR2, TUBA1A, FPR3, ZEB1, NTSR2, IFNG, GABRQ, ANXA11, SLC6A5, ADH1A, AMPH, VIPR1, ATRX, GLRA2, AQP2, MC4R, MTOR, SMO, MT1B, CDK10, EPHA7, BCL2L11, CHI3L2, CFTR, GNAQ, S1PR3, MSLN, CXCR1, CD79A, CTNNB1, HCN1, SLC6A4, TOP2B, GRIN2A, DCK, FGB, PDK3, RRM1, HMOX1, COMP, TET2, PTPN6, CDKN2C, EDAR, S1PR1, CD2, MYOD1, FLII, IGF1, MUC16, PTP4A3, PSENEN, MAP2K5, MAPK10, TGFB2, SCN1A, IL11RA, ITPR1, BACE2, POLD1, NALCN, MAPKAP1, FBP2, CXCR3, ROCK2, PSMA3, ATP2A2, CDKN1B, SSTR4, KCNK9, DDX41, NAGLU, ATP6V1A, ABR, SLC38A5, FGFR4, STAT3, IPO7, CTBS, PRKAA2, CD37, SCN9A, PDGFRB, PRKD3, ANGPT2, SDHA, GBX2, PARP1, RAD50, EGFR, SERPINC1, PDE1C, CCR8, CRHR2, ADH4, KCNK15, SOX9, PRSS1, LRRC32, KCNE1, AURKA, ABCA3, AOX1, KCNN4, ACTG1, AMPD1, PI4K2A, UTS2R, MAGEA3, TP63, BDNF, IL1RN, KCND3, VEGFB, NRG1, APOA4, TNFRSF17, BMAL1, MYLK2, CMA1, AMPD3, DNMT1, KRAS, PARP2, DPP6, PPM1D, OSGIN2, SAG, RFC1, CDKN1A, JUN, SNAP25, BAD, EPHA5, MGA, HRAS, CASP9, CACNA1D, GRIN3B, LTA, OPRD1, MAP2K3, MAX, PSMB8, PLK1, ADCY1, CA12, GART, APH1B, PPARD, PDE3B, ELOC, RARA, ACTN2, F2, PRKCI, PADI2, CA7, HDAC5, CXCL12, FFAR1, GGCX, CTSS, NRP1, GLP1R, SERPIND1, CD4, SLC5A11, VHL, GABRP, ANXA1, MAPK14, MAP2K2, TNFSF13, SLCO3A1, FGF2, DTNA, NRAS, ABAT, BRAF, CXCR2, ITGB5, PDGFRA, BBS2, PSMB9, SERPING1, SPTLC3, PAK1, CDK6, NOD2, RRM2B, PAX5, ABCG2, MC2R, ARHGAP5, ASXL2, SCN4B, TSC2, PSMC5, CALCA, HCK, RYR1, RAC1, SLC5A4, P2RY6, CACNB4, GAA, C5, FNTA, ANGPT1, NPR3, ALOX5, CNR1, DPEP1, KCNQ1, P2RY10, HTR6, PTMA, NOTCH3, IL13, GM2A, MYCN, SLC12A2, CD52, ACP3, CYP2A6, PSMD14, ATP2C1, MLST8, EGLN1, ADARB2, CDH13, ADAR, PDE4C, CDH15, HSPB1, GLI1, GYG1, SLC6A12, TLR3, CSF1, SLC38A1, ETS2, NR3C2, CBL, TPH1, DLL4, GHR, SMARCB1, CDH5, CDK1, ABCA2, DHODH, MPL, APLP1, EWSR1, GPR84, CLU, HTR1F, HRH3, GAD2, PPP2R1A, GNAI1, P2RY2, EYA3, COL1A1, GPR37L1, UGCG, ARID1A, CYP17A1, IL15, PDGFA, SCNN1D, ALOX12B, BDH1, BNC1, SLC2A4, HDAC11, CARM1, TNFRSF10B, CA2, MMP14, CHRNA1, SSX1, CHEK1, RAD51C, INSRR, HSD3B2, MAP2K7, RXRA, CYP19A1, CSF1R, ATP2B1, HTT, CDSN, XRCC2, NFKBIA, SHQ1, ICAM1, SLCO1A2, MMP8, SPR, RPS6KA3, NPY5R, SCN10A, GAST, PLA2G5, MAP3K8, CASP10, KIF11, CD36, GCLC, APOE, MMP13, GABBR2, ENSA, DDR2, EPOR, BDKRB2, SLC29A4, CSNK2A1, ELF3, SERPINA1, ITGA5, CDH18, BTK, BCR, PDCD1, KCNJ5, TLR7, SLCO4A1, EIF2AK2, TMPRSS2, CSH1, ALDOA, APOF, CTNNA1, PSMC3, AMY1A, MAP2K6, IPO13, SOS1, ELN, IFNAR2, FPGS, HSPG2, PSMD3, BARD1, MAPK8, EDNRB, UBA3, ACHE, ADAM10, KCNJ12, REN, ADRB2, TSPO, APP, DDX10, FOS, SCN2A, IL17B, KCNJ11, CYP1B1, CCR9, PIK3C2G, CBLC, ALDH9A1, FAT1, ERRFI1, CTSK, PNLIP, TLR5, CCR1, INSR, GHRHR, GABRR2, GDNF, CD7, DMD, TET1, TLR8, GMPR, MST1R, CBLB, HMMR, NR1H4, TNNI2, HDAC2, CSE1L, SOAT1, TNFAIP3, SDHC, CASK, ALPG, CRBN, ROCK1, DDX6, SLCO4C1, MTTP, PAX8, SLC18A2, CDH2, PSEN1, TPSAB1, PSMD1, SCN8A, MED12, F9, ADCY5, ADRA1A, NF1, CHRM4, PSMD13, HSD3B1, BIRC2, GJD3, ETV1, COL16A1, PSME4, ABCC3, IRS1, B3GNT2, CYP3A5, BCL10, ATP1A3, MGAM, APEH, ASGR2, TNFRSF1A, HSPA5, CCND2, ELANE, CCL2, HBB, CHEK2, FGA, GUCY1A2, CRTC2, RUNX1, PROS1, PLA2G10, FN1, NTRK1, NOS3, NQO1, KEAP1, STAR, STAT5B, P2RX1, SLC25A6, GRM3, FOLH1, AQP6, CD22, TRPM6, ITGB3, IFNGR1, ODC1, CRKL, SLC38A2, MAOA, CACNA2D1, ADORA2A, GLA, SLC15A2, MAP2K1, HPGDS, BMP10, NT5C2, PSMC3IP, ARSF, DSG3, CD40, POLE, FAAH, B2M, RHOB, AARS1, RARB, SLCO1B1, GPA33, GRIA3, KCNQ5, NR2E3, GRIK2, SLC1A6, PDE4B, ITGA4, APAF1, LPL, GABRB1, PLA2G4A, NLRP1, TKT, PSMD8, CYP11A1, GALT, SLC15A4, SF3B1, ETV6, PTPN1, COX15, PRKG1, CLCNKA, CACNA1F, IPO11, GRIK5, NPR2, HDAC8, IFNA1, ARG2, PSMD7, HERC2, ATP4A, THBS1, MAGEH1, SLC1A5, AEBP1, PSMB6, NCSTN, FLT4, CSK, CTSC, BIRC7, TSHR, MDM2, MSTN, ASPA, ANK2, PTGS1, PTPRD, ADA, TRPM8, IMPDH2, VCAM1, KCNMA1, MAPK11, PTGFR, ANPEP, CASP3, CDC7, GABRA3, ZHX2, NPY2R, MYD88, CYP26A1, PGC, CLCN2, DNMT3B, FOXM1, ZNRF3, TRHR, TOP2A, TPO, P2RY14, IL25, BCL2, SLC38A3, TGFBR1, FLCN, ARRB2, PSCA, ITK, SYMPK, PDHB, NTRK2, HOXB13, CD40LG, ABL2, EPHA3, BAX, SIGMAR1, EIF1AX, PLIN2, GRM2, PGRMC1, ERCC4, MET, EGLN2, PTGS2, HCRTR1, CYLD, TTK, BLMH, MFGE8, ARSL, RHOA, PSMF1, ABCC2, CTCF, CD19, MEN1, ALK, SLC47A1, PBRM1, PGGT1B, VDR, OPRL1, PGP, EDNRA, CDC73, SIRT1, GNRHR, GABPB1, PSTPIP1, SLCO1C1, NQO2, NOTCH4, EBF1, GRIK1, COL2A1, MLH1, GHSR, FLI1, ACSL1, FOXO1, IL18R1, SLC25A29, PTGER2, STAT4, TOP1MT, CSNK1E, MTAP, LCK, EZH2, ATP1A1, HLA-B, PSMA8, FOLR1, MSH3, ERP29, KCNA1, KCNJ3, GALK2, SLC7A11, SOX17, MYB, HDAC10, GRIN2D, GABRD, SLC44A4, PYGM, MPPED2, HTR5A, ACE2, TNNC1, SLC2A5, SCTR, CASP2, TRPM1, TYMS, PTH1R, SLC12A4, CHD1, SSTR3, CYP21A2, SCN5A, GJA4, AXIN1, ADAMTS3, PTK6, AKT1S1, PTEN, CYP24A1, LPAR3, GSK3A, IL13RA2, ABCB1, KDM6A, CSF3R, HIPK2, CHRNB2, PANX3, TRPV6, FDPS, LEPR, CACNA1C, EREG, GSTP1, IL6ST, IL17C, APBB2, CPN1, CDK4, NFKB1, HTR4, ERCC2, CACNA1S, JAK1, PROCR, PAK5, GRIN2B, KCNQ3, MYC, ADH5, IL2RB, TNNC2, AK1, MAPKAPK5, PRKCB, PSME2, APH1A, FASLG, RB1, PTPN11, PREP, CDK2, PALB2, PDE1B, HLA-DRA, S1PR4, AUH, TNFSF11, NAT2, CACNA1E, CRMP1, PDE3A, IL5RA, PRKCQ, PSMB1, HSP90AB1, FFAR3, HTR1A, WEE1, PLA2G1B, PRKACA, CYP11B1, MC3R, NCOR1, TCF3, CMKLR2, CATSPER4, PDK1, STS, CLCN4, PTGER4, PPAT, GUCY2C, GPRC6A, SLC2A3, NOTCH2, GFRA1, ASMT, CD86, TERT, ZACN, C9, MTNR1B, TACR1, KCNB2, SSTR2, MS4A2, LTBR, APC, PGR, NFE2L2, EED, CYP2C18, CCN2, SLC22A5, PSMB2, ELK3, FGR, PTK2, ABCA6, NMUR1, PLA2G3, SRC, BCKDHB, KLF5, GAD1, AXIN2, ALOX15B, ATP4B, PML, PDCD1LG2, MTF1, GABRB2, FRK, SDHB, FGFR3, DIO1, EPS8, C3, MLNR, TGFB1, SLC15A3, ACVR1, CREBBP, RND3, SLC22A4, SLC6A9, NPR1, CTSD, IL2RA, BRD2, LHCGR, TLR2, CHRNA5, FCGR2B, CPT1B, PRKD1, ATP2B3, NR1I3, DBH, GLRA3, IL1R2, MAPKAPK2, AGRP, PTAFR, GNRH1, ALOX15, HDAC9, CYP46A1, OLR1, NKX2-1, GALR1, ADORA2B, GALR3, GSN, THRB, TTR, DDR1, SCN3B, RARRES1, PTCH1, KDM1A, ITGB1, EIF4E, ALOX12, ALCAM, NF2, CAPN1, FGFR2, OPRK1, CCR2, CSF2RB, HTR2C, CACNA1H, BBS1, PHF8, MAPK1, TLR4, KMT2C, COL17A1, TRPM7, CEACAM1, F2R, MAP2K4, BCL2L1, PRKCA, DUSP6, F2RL2, MAPK12, PI4KA, AREG, E2F3, GABRA6, IL12RB2, SMAD2, SMARCA4, SLAMF7, DKC1, NPBWR2, PKN3, ACACB, TNFRSF1B, KCNQ2, CLTC, PRKCG, AKR1C2, PTGER1, ASXL1, PDE5A, BIRC3, HMOX2, ALDH3A1, COL6A3, CACNA1B, CD80, TP53, GABRR1, HTR3C, BRPF1, SLC25A1, STK33, ERG, EPHX1, PIK3CD, GDF9, SERPINE1, APOB, EPHA2, CYP2E1, KCNJ9, VWF, SLC5A7, EPRS1, SIAH1, TNFRSF12A, ADRA2B, ARID5B, GABRG1, SLC5A1, SLC22A12, GJB7, CARTPT, CEACAM5, GRPR, TOP1, TNFRSF8, HPD, GLG1, ALX3, CSF2RA, RPTOR, EIF5A, IFNGR2, EIF4EBP2, GNAS, OXT, GRIN2C, SSTR1, TADA1, SLC12A1, TNFSF13B, SPARC, RICTOR, U2AF1, CASP8, TNFRSF10A, SLC22A8, DIS3, BAK1, TXNRD2, GCH1, FUT4, ACO2, CD79B, CDK8, RBM10, HRH4, PLIN3, C1QBP, HTR2A, PDK2, PTGER3, PDE4D, CHRNA7, MSH6, CCND1, EPCAM, CASR, SMAD3, CLCN1, POLB, CYP2D6, GABRB3, FKBP2, PPP1R1B, SELE, PLG, IDO1, ALB, CBLN1, AGTR2, TNFRSF14, EGF, FURIN, DNTT, PTGDR, CD74, CD27, PIK3R3, NUP93, FLT1, PIK3R5, SLC25A4, PSME1, NGFR, GLS, PIK3C2B, PDE7B, ECE1, CAMLG, TRPV4, TNFRSF25, CACNA1A, IL18, REL, PPP1R15A, SI, ALPP, PRKDC, BGN, SLC47A2, GP6, ESR2, PIK3CA, CPT1A, PANX2, LPAR4, EP300, PTPRS, PSMD2, FYN, BCKDHA, IPO4, LTB4R, KLK3, CACNB3, DRD3, VDAC3, CEL, CACNA1I, ADORA1, EPHB4, F5, DGKA, CPD, CA4, CCND3, CNR2, PDGFB, NNMT, IPO9, VDAC2, ACO1, HCN2, HRH1, TGFBR2, TAAR1, CD47, CS, PPARA, TH, CLCN3, HSP90AA1, KCNA5, FMNL1, PSMD10, TEP1, CD38, PDE2A, BRCA1, CPT2, IGF1R, HSPA1A, CTLA4, HSPA8, GUCY1A1, XPO1, TNFRSF13B, PDGFD, PSME3, RAD51, WWTR1, AP1B1, AURKC, BTN1A1, YAP1, TNFRSF9, ACE, SLC26A3, MAPK13, TUBA4A, KLK2, ABCD2, ACTL6A, KIT, IL1RAP, KCNJ1, AMT, KDM6B, GJA5, CXCL10, MC1R, PRSS2, CD1A, RYR3, AMHR2, STMN1, C2, COL7A1, IL12RB1, CDK11B, KCNK3, MKNK2, GATA1, F11, CAMK2B, CA1, SCN7A, KLKB1, MPI, ARID1B, ADAM17, CTH, ADRB3, MMP7, AMY2B, SLC38A4, HLA-A, UGT1A1, ADRB1, CTBP2, MAOB, ACTA1, NMUR2, C3AR1, EIF4G1, TBXA2R, CACNA2D2, F2RL3, HDAC3, GNA11, NTRK3, IL1A, GLUD2, ESR1, PLCG2, MAPK9, GSK3B, ITGA2B, ECM2, DDIT3, ITGAL, NPFFR1, PIK3R6, CYP26B1, IDE, RRM2, PPP6C, SLC1A1, SLC25A20, VIPR2, ABCA1, LATS1, AVPR1B, MPO, KLK1, BCL7A, H1-2, PDGFC, TRPM5, GRM7, STAT1, ARHGDIA, NUCLEOLIN, GRM6, PSMC6, H3-3A, IMPA1, TSC1, EDA2R, HSF1, TP53BP1, ART1, FOXE1, ARF6, PI4KB, RET, APOC4, PTH2R, SLC12A3, GRIA2, H3C11, CTSB, AP2B1, CYSLTR2, ITGB7, CENPE, VDAC1, PARP3, GHRH, P2RY12, FZD6, STK11, CHRNA6, PSMA6, DPP4, CHRM5, PDHA2, CHRM3, DPYD, AXL, AQP4, DMWD, CA14, ITGAV, DICER1, GATA2, CD70, MME, BACE1, HRH2, IMPDH1, GJC1, PAH, FNTB, BCL6, AVPR1A, ADAM9, PMS1, SLC6A3, APOA1, KCNK10, ERF, CDKN2A, IL6R, PLAUR, TNFSF14, B4GALNT1, NUDT2, PBK, GGPS1, ABCC1, MMP12, CCNQ, AKT1, TYK2, GPR18, ALOX5AP, NR3C1, GSR, SLCO2A1, IDH1, OXER1, C5AR1, PROC, TACR3, FOLR2, IGF2, NPM1, HSD11B1, F7, APOH, HPSE, CSTB, MTHFR, ALPL, SMAD4, CD248, CHRNA10, GRM1, GRIK3, KLF4, CHRNB4, KCNJ4, PPARG, DGAT2, RXFP2, MAP3K1, SELP, GBA1, SOX10, AURKB, DAPK3, IL1B, PTK2B, SMPD4, ATP2A3, CIC, ERBB2, SST, PMS2, GABRG2, AKT3, DPYSL2, APEX1, IPO8, GRIN3A, ERBB4, CYP3A4, PI4K2B, CASP1, CHRNA2, PIM2, SERPINF1, ACACA, RASA1, TRPA1, HLA-DRB5, SLC6A7, PPP3R2, SLC26A2, PRKAA1, GRIA1, SERPINB2, HLA-C, CDK5, PDK4, FUBP1, EEF2, NPY1R, SLC2A1, PPP3CA, CDK5R2, AMELY, HMGCR, NKX2-5, SHROOM2, BMPR1A, FKBP1A, CSNK1D, GABRA5, PSMD11, FGF1, PRTN3, ATP7B, FMO5, EPHB1, MX2, ADCYAP1R1, GABRA1, CALR, TACR2, PTPN4, ADCY3, MGMT, DPYS, PIK3R2, MSH2, BRCA2, CROT, BLVRB, IL12B, GLP2R, SV2A, PSMD9, ABCB4, RXFP1, CD28, SLC5A2, HTR1B, CD247, TCF7L2, TNFRSF4, GABRA4, SLC22A6, PSMA4, CTTN, ACADSB, FGFR1, DGAT1, ACAT1, GRIA4, JAK2, GALR2, MAPK3, CHRNA3, FCGR2A, ADRA2C, VKORC1L1, C8A, KCNH2, CALCR, FOXL1, HIF1A, PKD2L1, CD9, KCNN3, CDK12, PDE4A, CCKBR, P2RY1, C7, PRKCZ, LPAR1, GALE, CXCR5, ERBB3, PGF, ABCC8, CYSLTR1, BUB1B, HSPH1, FBP1, PREX2, CDK9, MRE11, HVCN1, ATP6V0C, HTR2B, MYLK, CCR6, FECH, ABCC6, GNA12, GIPR, TNNI1, PROM1, ABCG1, EPHX2, ADCY6, BLK, CACNA1G, SEMA4D, MITF, FAH, CBS, BAAT, IL3RA, ABCC10, NR2C2, ASL, NSD1, SELL, ETFB, SERPINB1, DUSP2, MCOLN3, CDH1, CPM, CMKLR1, PDCD4, PSMB4, NCAM1, MMP1, CPS1, KCNK18, LIPF, GDI1, BYSL, CRTC1, XDH, MUC1, PPIB, CRP, ARCN1, TRPV1, CD33, TRPV3, TNC, ADRA1B, LATS2, HMBS, MMP3, HDAC4, SCN4A, HGF, BRD4, MAPT, SLC36A1, C1S, LGR6, MMP2, SRD5A2, TUBB1, CCR3, P2RY8, CHRNA4, F12, CRAT, GATA3, PRKAB1, ALAS2, GCK, PDE10A, CALM1, GALNS, CARD11, CDKN2B, KCNQ4, FBXW7, IGSF6, BCOR, CACNB2, EPHB3, RAF1, KCNH6, AQP10, MAGEA12, ARAF, SERPINA3, WT1, GABRE, CDH17, AMY2A, PSMD6, IRS2, TEK, DRD4, HTR1E, PRMT1, MBP, PTPRB, HTR3A, SLC29A1, BIRC5, AKR1D1, TGFB3, SCN1B, AKR1A1, SPEN, RRAS2, GJA9, PSMB10, LPAR6, ARR3, METAP2, IL23A, THRA, SLC23A2, RXRB, TGFBR3, APLP2, CCNE1, ABCC9, KCNJ6, ABCA4, NGF, LIG1, BCHE, PSMB3, FGG, CHUK, RORC, ACVRL1, ZAP70, PRRT2, GRIN1, PPID, ROS1, FCGR3A, HDAC6, TNNT2, RAMP3, SCN2B, PIK3R1, NFKB2, GAPDH, PSMC4, DRD5, CD5L, AOC3, FDX1, IKZF1, AMH, SHOC2, NSD2, FAS, MED21, IL1R1, PYGL, SLCO2B1, SPHK2, HDAC1, PROZ, PLAU, CDK3, CD69, RHEB, ABO, EPAS1, PLA2G2A, GLRB, PRSS3, CNOT9, ARL3, VKORC1, DBI, AQP7, GRK2, ITGB2, KDM5C, ACSL3, SF3B2, HTR3B, COL13A1, FOXL2, NR1H3, TPP2, AGTR1, TXN, CEACAM3, SLC44A1, SCNN1A, GLRA1, TNF, RXRG, GHRL, PSMD5, IL12A, SCN11A, AQP5, TNFRSF13C, ARRB1, HDC, FSHR, PSEN2, RARG, CACNG1, MCL1, SMYD2, TUBB3, AR, IL7R, SCN3A, GLI3, CHRM2, KCNT2, VAMP2, ADCY9, PRKCE, GABRG3, BCL2L2, TRPC1, KDM5B, TSPAN8, APRT, IKBKB, FANCC, RNF43, GABBR1, SENP8, FOXC1, ALDH2, BRD3, CRHR1, ATP5PB, FOXA1, ADRA1D, PSMB5, MADCAM1, ALPI, TIMP1, CRNKL1, CHRNA9, SNCA, ESRRG, VEGFC, DOT1L, CRIP2, GRM5, ITGB6, TLR9, ALDH3B1, TRPV5, COMT, IDS, PDHA1, HTR3E, AKT2, CD14, CACNB1, GNGT1, ITGA1, SYT2, ANXA3, TYMP, PLA2G7, PRKCH, PCNA, GRIK4, BCL2L12, RAD54L, BTF3, HNMT, PIK3R4, FANCA, PRKCD, PIK3CG, OPN1SW, KDM5A, BAP1, CRLF2, CD274, HCN3, HDAC7, M6PR, RAB35, NPC1L1, C8B, NAMPT, ALDH7A1, F8, GRB2, RPS6KB1, BUB1, MC5R, FCER1A, AIRE, DAPK1, PDE7A, ENG, FGF19, ARID2, SLC22A11, CHRM1, DRD2, C4A, KCNN1, BLVRA, ATM, PIGF, PSMC1, NTSR1, ART3, PGA5, TRPV2, ALDH5A1, KCNK4, HTR3D, ASS1, SLC18A1, WHR1, SLC31A2, CCR5, IKBKE, CFLAR, GABRA2, PYGB, JAK3, NR1I2, XRCC1, TPH2, COL3A1, MMP9, PIM1, CETP, PRDM1, FOXO3, SCNN1B, PTPRT, DCPS, XIAP, SLC6A1, HTR7, PIK3C2A, CPB1, TRPM2, PIK3CB, BRIP1, MR1, PROKR1, MIF, PSMC2, PTGIS, FASN, ADH1B, CASP7, KCNJ8, RAMP2, GALNT3, RSF1, SPOP, COL11A1, MAP3K7, SYK, TXNRD1, GUCY1B1, ARSA, RAD21, P2RX7, NR1H2, ERCC3, SSX4, CAMK2A, TYR, HLA-DRB1, CCKAR, EPHB2, PSMD12, KRT6A, PCSK9, ADK, GPNMB, ACTN4, SLC36A2, MDM4, ATP1A4, DRD1, RYR2, ABL1, PSMA7, SLC6A2, ORAI1, SLC12A5, STAG2, POLA2, ALDH3B2, GAK

Column: 10120_2020_1045_MOESM1_ESM.xlsx-Tab5-geneA
Caption: Supplementary material 1 (XLSX 9142 kb)
Genes (1734): INSR, UBR3, SMYD3, WNT9B, USP35, CDH12, PTER, VPS8, GP1BA, KHDRBS2, FHOD3, CHD1, NUP133, RAD51B, COG5, CEP104, DISC1, GPATCH8, GYPA, KCNIP4, NLGN1, PPM1H, FJX1, ECT2, UBR1, ELP3, CCL19, DPY19L3, NRXN2, HECTD1, IL19, EPPIN, CTTN, ASXL2, PI15, PTCH2, MIEN1, CFLAR, MYO7B, CCN4, HDAC9, ITPR2, SUOX, TPPP, SHISA6, MAPKAPK2, SRBD1, COL13A1, XPO4, HSPG2, MAST2, SORBS1, SLC24A4, DRC8, DYRK1A, PDE4D, TANC1, SEC23IP, LMO7, GLI2, HEATR5B, APP, SERGEF, RFX7, CCDC39, SLC12A8, ZNF24, KRT23, LUZP1, LRP12, UBE3A, LRBA, NSMCE2, CYGB, JUP, MIPOL1, PDZRN4, ATXN1, CPQ, PTPRE, PGAP3, HLTF, SYNDIG1, BBX, ABCC3, ATP11B, ADAMTSL3, HHLA1, MYO9B, ARFGEF3, PIGS, GTF2H1, PMPCA, ZNF233, KRTAP4-4, VSTM2A, BORCS8-MEF2B, NOL4, FNDC3B, PDCD6IP, LARP4B, RSPRY1, KCNU1, LINGO2, GIGYF2, ANKRD12, ZFAND3, RPS6KA5, BCAS3, NELL1, ZFYVE26, PPME1, NAALADL2, ZC3H12A, MUC16, ANKIB1, EYA2, SAMD5, SAXO6, TUBA1C, IPO5, R3HDM2, BRD3, STARD13, SPARC, BMP2, GRIP1, FBXO17, FOXJ2, G3BP1, PTPRF, PARP8, ME1, DYNC1I1, TSPAN1, UBE2V1, TRIM2, ART3, OPCML, MR1, ACSL5, PIM3, COMP, SPTBN1, DMXL1, SMARCA4, TPRG1, TMEM263, ACAD11, ECSIT, CACNA1C, SASH1, GATAD2A, C12orf56, ANAPC1, SLC22A23, PAN3, PREX2, KCNMB2, AP3S2, GREB1L, LMBR1, CACNA2D3, CHN2, MIMS1, IDNK, BFSP1, ECRG4, NBPF1, ALDH1A1, HECW1, DLG1, ARL6IP1, ATAD1, CLDN11, HCN4, GATA4, PDPN, KIRREL3, DAG1, RRBP1, TCAP, ARSG, TSPAN16, JAK2, LPP, IGF1R, ASB5, TRAPPC10, ALCAM, SETD2, ASIC1, PRIM2, PTK2, B3GALNT2, DPP6, NPEPPS, TOP6BL, NIPAL3, HDX, GALNT18, RAPGEF4, BSN, COA1, PTCHD4, PLEKHF1, ZNF512, MYRIP, STARD10, ELMOD3, TSHZ2, CCDC116, DCC, DIS3L2, PKP3, RRAS, RPH3AL, ARAP2, TNR, SAP30BP, CLIC4, TNNT3, BAIAP2L1, CHFR, IL1RAPL1, IRAK3, COQ8A, ATP6V1A, PTPRR, LYZ, MRPL3, STX8, URI1, ACTL8, DMTF1, WIF1, BNC2, NADSYN1, AP2B1, GPC6, DLG5, NLRP5, FBXW4, SORCS1, LRMDA, TMEM67, MTSS1, GATD3, EXT1, TSPAN9, CCDC117, PRDM2, TSNARE1, NKAIN2, FRMD5, FAM168A, CCDC93, SRGAP1, AMY2B, MAML3, MYRFL, NEFM, SHROOM3, TIMP2, ATRX, CNGB3, RBMS1, FNBP1L, GCFC2, KPNA6, ARHGAP10, RGS7, C1orf50, PSD3, ABCG1, LUC7L3, DHX30, CPVL, SEPTIN9, CALCR, ANO2, RAB40C, SGPL1, FBRSL1, CHD6, FAM76A, MASP2, GCNT1, HCK, KIAA0825, CALB1, AHRR, ASTN2, KLHL10, RDH10, APPL1, TMEM221, RIPOR2, LRRC8A, GADL1, KANSL1, DENND5B, BTRC, KPNB1, ELAPOR1, MSH2, EFCAB5, SPPL3, TBC1D30, NFIX, F11R, ACSL3, PYM1, DEFB135, PDK2, CTNND2, ARHGAP8, SSC5D, ABCA9, ENTREP2, DNAH1, PUM2, PRSS23, NPLOC4, COL9A1, PLCD4, CRYZL1, QRICH1, JMJD1C, SLC9A8, BDP1, CFAP299, ACTR3B, ASH1L, ROCK1, GRK5, ATIC, RFXANK, MYO5A, CAT, SGCZ, FRS2, SLIT3, CPM, CACHD1, ANKRD55, TENM4, HNRNPA3, LDB3, METTL16, E2F4, TESPA1, VPS13B, STRN4, CHID1, CD38, NREP, RFX2, ADAMTS15, KRTAP4-8, OXR1, CNTN1, UNC13C, MRC2, GALNTL6, C6orf136, ASB14, BYSL, KRABD4, DDN, RBM33, MAMDC2, MCU, FBXL13, NSL1, BCAP29, THBS3, EHF, ATF7, ANP32A, NBEA, SENP1, ATXN7L1, SHROOM2, LATS1, CDHR3, BMPR1A, NEMF, PRPF18, RP1L1, CFAP91, MFSD11, RAB6A, RIMS1, PARD3, LRP1B, MAP3K20, NEU3, CCDC91, SSH2, MICU1, POLR2A, TRHDE, NFE2L2, LNPK, PRR4, WDR7, CLDN18, PI16, DENND2B, ZNF207, TSPAN8, DNER, UGT1A4, RAB21, PPM1J, TMEM116, CYP2C9, FADS6, CEP68, ARHGAP1, DNAH6, SPAG1, LY86, SPI1, METTL15, ZEB1, ADAP2, PTPN4, ATP9A, RPSA2, FAM111B, SPOCK3, RAE1, GFI1, TADA2A, FRMD4A, KCNH7, ZNF844, FARSB, SCNN1B, KLF2, TBC1D32, UGT8, HHIPL2, COL21A1, SLC35D4, DGKB, TOM1L2, NEURL1, EIF2B2, CCDC169, SCN8A, RHBG, HYCC2, CASZ1, RNF11, SPTBN4, ANKFN1, ZNF653, DYSF, SUZ12, AKAP7, RUNDC3B, METTL25, FANK1, RPTOR, ZFPM2, WDR75, ABHD8, COL1A2, PAX3, FKBP3, NAA50, COQ9, RNFT2, SPATS2L, CHN1, SRM, DCST1, APIP, SDHA, ACSBG2, COL8A2, AGAP1, GATA6, AMBRA1, UPP2, PDE4DIP, PHACTR2, LDLRAD3, FAM219A, STK32C, LMNTD1, UVRAG, KANK4, ZSCAN21, EVI5, HAUS8, USP45, KMT2C, KRTAP3-2, DOCK1, GGT7, PRKAR2A, EPS15L1, FAM180A, AATF, KLF12, C5orf34, NUP98, ZNF257, FER, NEDD4L, RAB6B, MUC6, CSNK1E, HYAL3, PTPRN2, NRG3, PEX7, LANCL2, NRXN1, PTPRS, KRI1, CNOT4, TRIM54, PRSS22, SLC7A8, ZMAT4, FMNL2, LEO1, INTS11, ADAM19, BAIAP2, FKBP1A, ZNF609, AKAP9, FRMPD2, ULK4, NPAT, PTPRA, NIBAN3, PRKDC, DLC1, LDAF1, BTNL2, GLIS3, ZNF253, MTCL3, GLI3, MAEA, ADRM1, SNX30, CWC25, ST3GAL2, C8A, MDM2, ERC2, CPLANE2, ARID1A, RCOR1, COL4A2, ERBB4, PYGB, TPCN2, NLRP2, OIT3, PREPL, PEX13, ABTB2, TRPC7, CHAF1A, MRPL48, IGFBP4, FGF13, PDZD8, DLGAP1, DAP, TSPAN31, MPP3, NCALD, JHY, BTAF1, NOVA1, ADAMTS3, SETMAR, WNT3A, FAM117B, RBM48, ZSWIM3, BBOX1, KRTAP17-1, AGFG1, ZFYVE28, SLK, UBE2G1, ITPR1, KIAA0513, GATAD1, ATG13, CDH18, ESR1, SCMH1, DMD, MTUS2, DNAH9, TESMIN, SEC61G, CPD, ATL2, APTX, TRAPPC12, MAX, KNG1, HHAT, CNR2, C13orf42, SPAG9, GM2A, EGR4, ZNF776, MICALL1, MTBP, CACNA2D1, KAT6B, CRACD, AIG1, SSBP2, ITGBL1, LSM12, BORA, ARHGEF17, ANKH, TGFA, CHD7, JAKMIP2, CDC42BPB, CDH2, PDCD4, AOPEP, TP73, GLUD1, KIAA1217, SBNO1, WDR27, SLC20A2, BDKRB2, OLFM3, SMCO2, SCAPER, ZNF681, CCND3, HNRNPA2B1, CDK14, SERAC1, HELB, MAGI2, SLC35E3, RBM27, C8orf34, TPST1, ITCH, SEC16A, POLA2, IFFO1, ARFIP1, ARHGAP24, AMZ1, MYO16, SOCS4, FGFR2, IFT25, NTRK3, CNST, SPATA2L, NADK, PDE7B, APCDD1L, CKAP5, SMARCC1, LTF, JAZF1, RFC3, ARHGAP32, HMGXB4, FILIP1, SH2D4B, BRIP1, CHEK2, TMEM51, GMDS, ZNF438, CMTM8, TAS1R1, SPAG16, CTNNA2, WDR11, CD58, LRRK2, UNK, PPHLN1, FAM169A, SFTPB, MICOS10, RBL1, CAMK4, MSI2, AKAP13, PITPNM3, ZNF236, ADAMTS16, BCAR3, IREB2, ASXL1, C8orf76, ZNF385D, ADAMTS12, EMC1, RHOH, CSMD1, MRPL37, PTBP3, APPBP2, MAL2, ATF2, ORAI1, ACSS3, PRKG1, CCDC167, SCLT1, GRM5, ACTN4, CNBD2, VWA8, NOX3, SLC25A13, CDK12, TRIM37, CYP4F12, CARD10, CIMIP5, UNC79, URGCP, PI4KB, GRB7, CADM4, GGPS1, FMN2, FAM32A, ERI1, MTMR8, SYTL2, SYNCRIP, CDH13, ABL1, CAMTA1, AKAP6, GAPVD1, RYK, GTF2IRD1, TMTC2, DOCK9, XXYLT1, FAM3D, MEOX2, TLDC2, QTMAN, CWC27, DNAI7, RNF157, TTC7B, LOX, DEDD2, KIF6, DCAF12, PPP6R3, SNRPN, CACNA1B, ABHD2, FDXR, EPS8, CRADD, KAT2B, ST18, PRKD2, RING1, FRMD6, SLC35E4, WDPCP, VPS50, TRAF2, MIA2, RAB3D, TM9SF3, SDK1, PKHD1L1, CCDC81, KIF16B, ENAH, RPRD2, KCTD16, ATXN7L3B, SH3GL1, MSRB3, KDM1A, CAV2, SCAF8, LYRM4, ANKHD1-EIF4EBP3, LIPA, ADAM23, PUDP, API5, RAD18, LHFPL3, DEPTOR, DDX10, RABGEF1, FCHO2, IQCJ-SCHIP1, PKD1L1, HRH1, ECD, ADCK5, ANXA2, SNW1, CDH23, CLEC2B, PPFIA2, DECR1, CEP41, LRRC17, ARMC6, SLC35F3, AGBL4, ZBTB20, ETAA1, MID2, HAAO, INPP4B, BAHD1, ISCA1, ATXN2, FGL1, CEP128, CNOT2, CEP295, AKAP8, RMC1, CD9, UPF1, MTCL2, TASOR2, OCEL1, RAB3C, TBC1D22A, INTS6L, ZNF365, ANKRD44, ARMC2, CYP51A1, GMPS, KCNK1, RBFOX1, SLCO1B1, TANGO2, DDX23, DNAJC1, SPMIP8, SYT1, ITGB1, BMP1, FBXL18, PKIG, CABCOCO1, CD274, ZNF627, ERC1, SLC37A3, PTPRT, CRHR1, INTS7, PHF14, CASP9, EVC, ADAM22, DNAAF5, ZC2HC1C, CSNK1G1, ZNF805, SAMD12, MPRIP, TTC21A, ZKSCAN4, DCAF6, ODR4, NEDD9, LY96, LSM4, RTN3, IL18RAP, CSRNP1, FAM107B, LDLRAD4, CFTR, TXNRD1, RNF40, ZFP64, SACS, CDIN1, STT3B, CD44, EPM2A, ANKRD7, CD2AP, DNAH12, PLEKHH1, ANKRD50, PKHD1, METTL23, CAND1, LRTM3, LDLRAD2, B3GLCT, BICRA, OSBPL1A, ATE1, DNAJC27, HSPH1, CCT2, ZFHX4, FLT1, PKD1L2, BLK, SLC35F1, DGKH, ARL15, DCAKD, CSDC2, URAD, CHMP1B, NEGR1, ZNF45, PHLDA1, CABIN1, GATM, RBM14-RBM4, LYN, PTPRJ, KIF13B, QKI, FARS2, CNTN5, WWOX, BMAL1, SNTG2, KCND3, SLC9A3, LIMCH1, PBX3, DOK5, TPH2, ATP9B, CMYA5, SF3A1, TSPEAR, N4BP2, ALG9, NKX2-4, USP22, FAM13C, IKZF3, STXBP6, TOMM20, CYP4F22, CHST3, MECOM, LUC7L2, NIPBL, NEIL2, SHPRH, TRPC1, CAMK2G, NOTCH2, C9, PAX9, NIPAL2, MARCHF4, ARID5B, RBCK1, GPR176, MUSK, BCKDHB, SPC24, AP4M1, FANCE, CYRIB, STS, HSPA13, RORA, PLXDC2, TET3, ARF3, AP1B1, ANKRD30B, FOXP2, ANK3, CLIP2, ZMYND8, EPHB4, MYO19, ADGRF1, PHAF1, BCAN, SLC26A5, CCDC85B, SGMS1, BRMS1L, IQGAP1, CCDC18, PTEN, PDS5A, SLC15A1, MBIP, OR8U8, GNAS, ANK1, PACRG, MICAL3, CDKAL1, NFATC2, LIMS1, PATJ, FBF1, NCOA7, KRTAP9-1, OXSR1, MACROD2, CR1L, AZIN1, ATP6V1C1, RERE, METTL4, CLINT1, ARL17B, FAM167A, ZNF43, FOXP1, ATRNL1, WDFY3, CNGA3, TMEM130, NCKAP5, SYNC, GRID1, ACAD10, TFDP2, DYNC1H1, SUDS3, DYNLT5, STK24, LRP5, LMAN2L, PRR16, PLXNA2, TOP1, GABRB1, PAQR5, FGGY, DONSON, ZNF577, ATR, CSMD2, CHD9, PMEL, RAB3IP, MAP4K1, EGFR, PPFIBP2, C19orf38, AIF1, TRDN, MAP3K8, IRX1, BCAS1, CTNNA1, CATSPERB, PIAS1, DAPL1, CELF4, PICALM, PMS1, VTI1A, ME3, PIP4K2C, RPL41, PCSK7, ISOC2, CYP4F2, RBM26, RHBDL2, RASIP1, SZT2, RARS1, ADAM12, PRKN, BICC1, ACMSD, ITIH5, EIF2S1, EZH2, PSIP1, GNMT, ST6GALNAC3, RIMS4, TPPP3, AHCY, VSTM4, CCDC73, YEATS2, ABLIM2, CD99L2, DPH5, PHF21A, OR10H3, RNLS, STAG3, BICD1, AP2A2, MAML1, ZNF177, DTNB, MIB1, ADGRA2, TSPAN13, LRIG2, TRMT11, PADI4, ZNF3, PIEZO2, NEK4, ADAM32, AGBL1, HDAC4, FBXO44, GYPE, PLAGL1, ASIC2, NRXN3, ZNF521, MED27, GSE1, ST3GAL5, PEX1, HOXC4, SGCD, CABLES1, PEBP4, THSD4, SUGCT, EPHA4, PHLDB1, RXYLT1, MAP2, TRRAP, ATP13A4, ARMC9, ACAP3, FAAP20, CRAMP1, DEPDC1B, ABCC1, GNGT1, ONECUT2, RAP2A, ANO1, C8orf74, MCF2L, MYOM1, GAS2L3, RFC5, PAG1, ANKHD1, TPO, BAZ2B, ETFA, SORCS2, TMEM248, PLCH2, TSPAN3, CLPTM1L, FRY, DCLK1, CDK6, ADD1, UBL3, TRAPPC9, CACNG3, NR1H3, ARHGEF4, CLSTN2, INVS, KRT27, DLG2, PDIA4, ENOSF1, WASL, PUM1, TYW1, UGT2B10, CELSR1, PDX1, CELF2, MINDY4, MDGA2, ASPH, CLEC16A, POLDIP3, PSD4, C4BPA, IL1RAPL2, SLC1A1, ARMC8, SAMSN1, CHL1, EPB41L4B, MOB3B, MDM4, TRAPPC6B, ERBB2, CLMN, HMGB1, PBRM1, ATP6V1B1, PTPRK, USP25, SLC1A3, AQP1, NAPEPLD, CNNM2, FAT2, NDST4, CDK5RAP2, CTIF, SLC26A3, PMEPA1, HGS, RNPS1, GNAQ, ANGPT1, KCNJ10, FAM89A, KIAA0232, MTF1, SSBP3, RBFOX2, CLIP1, C21orf58, COL14A1, TLE1, SMCHD1, MYT1L, SEMA4D, APCDD1, ERICH3, JADE1, CMPK1, SAMD4B, PAF1, CTBP2, DNAJC22, LHX1, CNTN4, HERC3, HMBOX1, JARID2, PLEKHG5, RLIM, SLC2A11, CHKA, EDEM2, GLT8D1, GRM3, C1orf185, FGF14, SORD, GLRA1, BBS9, STIM1, PPP1R12A, PEDS1, SCAI, FER1L6, TRIOBP, KDM4B, RASA4, FIZ1, YWHAG, UQCRC1, DPY30, MRPL45, PALM2AKAP2, BLM, ARID2, RFX3, NSD2, STAG1, C6orf58, DENND6A, F7, COLEC10, CHMP4C, PDE4C, CFAP20DC, LRRTM4, BMP2K, SDK2, OPA1, ATP6V0D2, ZAN, RALY, EEPD1, PHF20, DTNA, COG8, DENND1B, GRAMD4, RNPEP, ACER3, RAP1B, SERPINI1, OGT, HP, SCFD2, DNAL1, AGPAT5, GALNT13, PRKCZ, RPL35A, PLCB1, NENF, PCDH17, RBMS3, ROR1, TMEM94, FXR1, IL1RAP, ACBD3, NCAM1, NALCN, MFHAS1, CASC3, ENOX1, PKNOX1, POMP, STAB2, ALDH3B1, UNKL, RHOA, CCSER1, GABRB2, LEMD3, EXOC4, UGT2A1, CNN1, UBE2J2, DSCAML1, PRR5-ARHGAP8, BCAS4, CCDC178, FXR2, EVI5L, CDC73, TTC28, SPTLC2, CACNA1D, TIAM2, PRKCE, MAMDC4, CREBBP, KRTAP4-11, KAZN, GFAP, GPR173, JAK1, MAGI1, NXPE1, TUSC3, IL12RB2, DPCD, SLC24A3, PDCD1LG2, EFHC1, RPN2, CALCB, AP3M1, SCLY, DYRK1B, PRRC2B, SMC1B, CHCHD3, TAFA2, FTO, USP48, SERINC5, PIGR, RAB11FIP3, FBXO5, DYNLL1, PIK3CD, XPO5, CBL, SHLD1, SEL1L2, RCL1, PAMR1, NELL2, RAPGEFL1, DALRD3, DYTN, SHB, ZC3H11D, ARNT, SLC7A14, GRIK2, SRPK2, CTNNBL1, ANKRD28, AP2A1, CADPS2, RDH5, GBF1, RBBP4, MBTD1, MGAT4C, OPRM1, PSMC3IP, DPP10, PITRM1, ELL, FLRT2, CCDC80, GPBP1L1, CCDC66, HMOX2, PCDH15, PIBF1, GPC5, PXK, GLS, ATG7, C19orf12, EGLN3, SH3RF3, HIP1, SLC22A9, RAPGEF3, ZFPM1, WWC3, WDR70, SKI, ZNF675, PILRA, CDC42BPA, CTNNA3, PLGRKT, MECP2, NADK2, PLA2R1, SIGLEC8, PARP15, SLC36A2, AFTPH, MYLK, GSTA4, PTPRM, PRORP, ACACA, ATP6V1D, ITSN1, EXOSC5, ANKS1B, EYA4, ANXA13, RAP1GAP, LRGUK, SLC39A11, PLEKHH2, OCA2, ALDOA, NFX1, CEACAM20, SEPTIN11, GJA5, RAPGEF5, FBXL20, RND2, PRMT8, GPD2, TEX101, DHRS3, SDC1, HMGA2, GATD1, MTAP, CHST8, RSF1, IL1B, BRSK1, SPATS2, EPB41, PTCD1, KCTD3, CDK2, SELP, NETO1, ANKRD27, ERG, CAPZB, TM7SF3, RNF19B, AGO2, GLI1, KRT8, EIF4EBP2, RRM2, UTP23, CALCA, PNMT, CWF19L2, TMEFF2, PET117, KCNK10, SYDE2, RNASET2, CPSF3, AAK1, CSGALNACT1, AK3, ITPK1, MYO1D, TBATA, ZNF626, BSG, PTGER3, KCNIP1, CRB2, PAK1, CYB5D1, PARD3B, OGFOD3, IFT52, PEX26, CPSF6, EYS, ANXA7, PHPT1, MTOR, OSBPL10, IFRD1, TULP4, TRERF1, UNC13B, CHD2, CA1, ETV4, PCCA, EIF3F, PDE10A, THAP6, AZGP1, GRM8, FBXW2, ERMAP, ZSCAN25, DAB1, FAM53A, CEMIP, TBXAS1, PTGIS, ACACB, GNLY, TPP2, CPEB1, INPP4A, PITPNM2, ACO1, NAV2, PTPRD, CAMK1D, MNMIP1, SLC43A2, VMP1, SNX27, SHANK2, PARK7, POLR3B, DERA, FHIT, THRA, PLEKHG3, TCHP, KRT12, UBALD2, ABR, RESF1, P4HA1, TAF1B, USP4, CLNK, MON2, HS6ST3, PDE4B, LMF1, PITPNC1, CERS6, KSR1, RELN, DHX58, CLN3, TMEM117, ARHGEF3, TEKT2, ADGRB2, NFIA, CSMD3, MYG1, TBCK, FGD4, IQCN, CDC42SE2, PIK3CB, NUBPL, ZNF217, SUPT3H, UEVLD, ACVR1B, GEMIN7, MRPS18A, DENND4A, TM9SF4, CBFA2T2, ANKRD11, ABHD14B, ZNF431, H2BC11, CPT1A, INSC, LUZP2, DIAPH2, KIAA1328, RIT2, MYO9A, EPB41L1, HNF1B, TIAM1, ASPM, COL28A1, ZNF461, TAF3, MAP2K1, AK9, FHIP2A, EMP2, KNTC1, TOX2, CNTNAP2, DGKA, DIAPH3, ADAMTS18, TUBGCP3, SLC44A5, FRAS1, KRAS, RBM25, TRPC4, L3MBTL4, DOCK7, BDH1, TPM3, NEXN, CEP112, AUTS2, HCFC2, ZHX2, TACC2, SLC1A2, ANO6, KLK7, LRCH1, CHPF2, SPINK14, WDR35, SOX5, SLC39A8, POLD3, ABCB1, ORC5, SNX10, ARHGAP12, CDC42, IMMP2L, SLCO1B3, ADCYAP1R1, MRPL52, RGS3, MORN1, STK3, NSD1, ICA1, ARFGAP2, AKR7L, C1QTNF2, KIF26B, UQCC2, CDK13, PC, THSD7B, ARHGAP26, CPXM2, TYRP1, PPP2R3A, NTN3, TJP1, LBP, RNF4, NR6A1, ATXN10, RNF220, BCAT1, APPL2, USH2A, WDR93
